Gene lists read by software from the paper's tables and supplementary files (Rummagene). Names were converted to human gene symbols, whatever the organism studied; row order is not kept.

Genes (1121): MDN1, CTSB, MAPK15, CS, BCAT2, GFPT1, ISYNA1, DAZAP1, ALDH7A1, WDR3, ALDH4A1, PA2G4, RAP2C, TST, GAA, GPI, RNH1, GCC2, EIF3E, TXNDC5, EFTUD2, KRT6B, THOC1, TPD52L2, HCFC1, SRRM2, CLINT1, RPL21, APPL1, SFXN3, TM9SF3, CCT5, SCAMP3, HNRNPUL1, MTA2, RBM26, DHRS7, DKC1, HAGH, EEF1B2, RSL1D1, ANXA7, LNPEP, SEC63, HNRNPK, SNRPD3, PSMD14, EIF3B, ATP2A2, ARGLU1, CHD4, GRHPR, GLS, TOR1AIP2, APEX1, CYP51A1, ALDOC, GMPPB, HNRNPC, CDK6, PGAM5, CLIC3, USP14, ATXN2L, PAXBP1, GNB2, FLNC, ITGB1, PFKP, SERPINB12, SNX2, ACAA2, TRA2B, NIPSNAP1, NOL6, TMEM43, PPA1, RPS2, H1-5, SCFD1, PRH1, F11R, ME2, HMGB3, YARS2, IARS1, PSMC2, PHB1, AP3B1, LRRC59, ANP32A, TRAP1, RAD50, SFN, EIF4A2, NRDC, ATP5F1C, PSMC4, ARHGEF16, GMPPA, MYBBP1A, IMMT, G3BP2, HDAC2, HIBCH, SMARCE1, GTF3C3, DAXX, KHSRP, RANBP2, PLAA, VIRMA, YWHAQ, STIP1, GAPDH, PDXK, SLC67A1, AARS1, TRIM28, MYG1, SEH1L, RFC4, DHX30, FECH, LCN2, ELAVL1, PLCB3, DTD1, RPSA, TCP1, SEC23B, PPP2R2A, ABCD3, PRDX2, AKR1B1, PPP1CA, SNX6, ERP44, PGRMC2, PDHA1, SMS, ECPAS, PRPSAP2, MTIF2, NCCRP1, CLCF1, MRC2, TBC1D15, RBM22, TWF1, DDX41, HADH, CDH1, FLOT2, IVNS1ABP, KNTC1, UBE2T, DHX9, GPS1, GANAB, NMT1, ABCB1, SACM1L, ALDH2, DLST, IPO4, DIAPH2, STUB1, EIF4A3, TBC1D4, PCNA, SPTLC2, MRPL37, RDX, NAA15, NOP2, ATP13A1, NCSTN, FASN, TARS1, RBBP4, CDHR1, HSPB1, HSPA9, CPSF3, AHCY, PPP2R1A, VCL, ECI1, ERP29, POLR1A, EDC4, DDX42, AAAS, TSNAX, PEBP1, CDC23, ACTR1A, PTPN23, GSS, RPL7, TUBB3, ARCN1, SELENBP1, NT5C2, TATDN1, PSMC5, SYNE2, HNRNPL, RALY, SEC13, SEC31A, RNF213, DNAJB1, ECH1, EGFR, NUP43, TENM3, GOT2, FKBP4, ASPSCR1, RO60, IGF2BP3, PRMT1, SMG1, YWHAB, TECR, ATAD3B, AASDHPPT, DCPH1, CRYL1, PDS5B, NCAM1, PRPSAP1, EIF2S1, RPL4, MOGS, RACK1, HDAC6, AGPS, LYN, WASHC5, MAPK3, SBSN, ELP1, FDFT1, COPS3, PWP2, HPRT1, BPIFB1, DDX27, XPO5, FUT8, HSDL1, UTP4, HNRNPAB, PSMD3, POR, PPP1CB, ERGIC1, THOC2, HSP90AB1, PPP1R7, MRPL3, DOCK7, SPTBN2, TUBB6, CTNND1, PAFAH1B3, PRSS3, SNRNP40, SPINT1, CARMIL1, ALDH3A1, AP2M1, RFC5, ERO1A, SLC1A4, SSB, VDAC2, DNAJC8, TBC1D5, COPG2, TKT, ARHGDIA, S100A9, XAB2, PSMD7, TPI1, SRPRB, SEC16A, OSBP, FKBP8, GLG1, MUC5B, URB1, SMC1A, STT3A, TMEM120A, CAB39, EPCAM, ERLIN2, H4C1, RBM28, RABGAP1, MIA3, QPRT, SUCLG2, OGFOD1, VWA8, HMGB2, TM9SF2, RHOT1, SCAF11, SYPL1, APMAP, LAP3, ABCC4, HNRNPUL2, ALDH9A1, NSDHL, SRSF3, FLII, HELLS, DNAJB11, EZR, CRYZ, SYNCRIP, SCARB2, CDC37, NASP, TLN1, TUBA1B, SSRP1, SCRN1, SGTA, HNRNPA3, ATP6V1A, C1QBP, PRPF38A, SLC27A2, ARFGAP1, PDS5A, SUPT16H, BDH1, SNRNP200, LARS1, SND1, NT5DC2, AQR, LANCL1, ATP2C1, NUDC, TMX1, TMPO, POF1B, TOMM70, PELP1, ALDOA, PDXP, EIF3I, IMPDH2, SRSF9, KTN1, LSS, CLPB, PABPC4, ACTN4, UTP18, ANXA6, PITRM1, CAD, RAB3GAP1, CDC42BPB, PAFAH1B2, WDR1, SNRPA1, SEC24D, UBA1, PPID, GSTM3, PGAM1, PLOD3, SMARCC2, SART3, AKAP9, CAPZA2, CTNNA1, ATP1B1, DPM1, NDRG1, PYCR2, PSME3, ZZEF1, NUMA1, ATP6V1H, SLC27A3, HNRNPDL, TWF2, TARDBP, SEC24A, CRNKL1, CCT3, EMD, STRAP, RPA1, HSPA8, FABP5, ATP5PB, RTRAF, EIF2AK2, SPTBN1, VAT1, AIMP1, PRKCSH, UFL1, RPL13A, LCN15, DLD, NDUFA10, HSD17B4, G3BP1, FNDC3A, ACTL6A, ALDH1B1, SUCLA2, TPP1, NACA, WARS1, CMBL, LSG1, GOLGB1, TIPRL, MTX1, UTP20, TARS2, PCK2, APEH, PRR4, HDLBP, DYNC1LI2, CAPNS1, MCM7, EIF4E, PDIA6, UBA6, GSR, H1-10, DYNC1I2, P4HA2, TGM1, SORD, CDK1, SLC25A6, RELCH, FUBP3, HADHB, UBE4A, RRP9, P4HB, NUP98, ANKRD34A, SNW1, C3, TRAM1, NPEPPS, DHCR7, IPO8, API5, PSAT1, EIF5B, KARS1, RPS3, PAPSS1, AP1G1, DECR2, CTR9, CNOT1, YWHAH, PSMA3, GFM1, EPHX1, GOLGA4, WDR36, HSPD1, NDUFS2, PDCD11, DNAJA2, MVP, ANK3, SERPINB6, PIK3CG, HACL2, CKAP4, THYN1, CYB5R3, PNP, PABPC1, AARS2, TXNL1, RPS7, CORO1C, LDHB, HK2, KRT18, CDKN2AIP, PCBP1, LMAN2, TFRC, ARFGEF1, S100A8, U2SURP, TCN1, SENP3, CAT, ANXA1, G6PD, PCYOX1L, EXOC6, ITGB4, ERGIC3, HEATR1, EIF3D, SEC23A, CUL2, PSPC1, S100P, RAN, NOL11, ACADSB, SLC25A5, BEND3, MCM5, DNMT1, RAB21, PPA2, GSTO1, HEXB, PIGT, HSDL2, MYO5B, IK, NDUFAF5, ACTG1, SLC1A5, CCT2, SCCPDH, ABCB11, FAM120A, ANXA5, ANP32B, EEF1D, CLPTM1, GGCT, CLIC1, ACADM, PKN2, U2AF1, SPTAN1, GDI2, MINPP1, SSR1, ATP1A1, ANXA9, VIL1, JCHAIN, SRP54, AFG3L2, CUL4A, DDX23, RPS6, STOML2, GALNT2, RPL17, EMC3, FEN1, EIF4A1, HNRNPD, NUP88, NUP188, DDB1, SHMT2, TJP1, AUP1, YWHAZ, SERPINB1, TTLL12, ATP5F1B, CDC42BPG, PPL, TALDO1, RDH11, COPB2, FLNB, HM13, RCN1, SRRT, CCT4, IGF2BP2, PIP, MYOF, MDH1, TUBB, RRP12, SUPT5H, POLR2A, DPYSL2, PYCR1, PUS1, PAICS, RABL6, PSMB7, FOCAD, SMC5, SDHA, ANK2, PM20D2, PTK7, MRPL19, COPB1, RPS23, RFC2, ATL2, CAPN1, LDHA, SUPT6H, TRIP11, NPM1, UHRF1, EWSR1, LMAN1, ICAM1, TGM3, SPINT2, TRRAP, UMPS, HGS, VPS45, DDOST, DHX36, EIF3H, LUC7L3, VDAC3, IMPA1, UQCRC2, TUBB4B, HNRNPR, DHX8, ATAD1, YBX1, OLA1, VPS52, IPO7, LRRFIP1, FKBP9, PSMA1, ARMCX3, INTS1, TBL2, B2M, ACACA, PRPF8, IDE, PCCB, PHB2, NARS2, USP8, NIBAN2, FAF2, ATRX, BROX, PSIP1, ZNF622, YWHAG, DDX50, USP9X, SDHB, ATP5F1A, VDAC1, ETFB, OPA1, NAE1, CCT7, USP5, TNPO3, TP53BP1, ILF2, GNA11, SEC24C, MMUT, USP7, CNOT9, ERC1, PRB4, NARS1, ILF3, TSN, IDH2, DPYSL3, UNC45A, CCDC47, DDX39A, RARS1, RPS6KA1, ESF1, DCAF7, CST6, RRBP1, PSMA4, DNAJC13, EPB41L1, PDXDC1, RPS11, MACF1, TOMM40, ROCK2, CNTN1, POLDIP2, NES, HNRNPA0, FARSA, SBDS, CUL1, DMBT1, DSG1, MTA1, CBR1, ERAP1, BAG6, HMGCL, RANBP1, PIGR, PSMA5, BLVRA, RANGAP1, NHLRC2, HSD17B12, PSMA7, PTPN11, GEMIN5, ASPRV1, AP2A1, GAR1, POTEI, PGM1, ACAT1, CPNE3, TOR1AIP1, RPL35, FDXR, SLC7A5, CDC40, FANCI, EIF2S2, ACTR2, TRIP12, RPL13, PCYOX1, PPAT, ENO1, SLC25A15, DECR1, PSME1, AZGP1, HSD17B11, PEPD, EIF2B4, SLC25A22, LAS1L, SUN1, XRN2, DDX1, BZW1, RPS6KA5, LRRC47, ACAT2, HYOU1, DARS1, PRPF6, CPSF1, TUFM, VPS26A, NPLOC4, HK1, S100A6, NDUFS3, PRPF40A, TTC19, DNAJA1, ARG1, MPST, ENO2, FH, ACO2, YWHAE, SRC, NQO1, LTF, PRPF3, CALR, CARM1, DAP3, PTBP1, PBRM1, MYO6, GTF3C2, SLC30A7, HAT1, GNAS, USP48, AHNAK, TARBP2, ASS1, UTP15, RUVBL2, GDPD3, XPOT, PTPA, CASP3, USO1, SAMM50, AIFM1, FAM91A1, ATP5PO, ANXA3, PRDX1, STT3B, FSCN1, SERPINH1, PTER, SCAMP1, ATXN10, ATP2B1, ZFR, BICD2, EXOSC8, HSP90AA1, PANK4, AGL, PUF60, NUDT21, DLAT, NOMO1, PPP1CC, DCTN1, GCAT, UNC13D, BIRC6, DHX29, QPCTL, ADGRL2, BRIX1, CHMP6, PRB1, KPNA3, KIF5B, ALG3, RCC2, RCN2, SLC25A24, IDH3B, MTCH2, VIM, ECHS1, NUDCD1, CACYBP, PLOD1, ZMPSTE24, PLXNB2, SLC25A11, SLC75A1, SRP68, THOC5, PRKRA, PFKM, DNAJC10, NUP160, PES1, RPS18, PRPS2, NXF1, RPS5, CCAR2, CDC5L, SFPQ, HEXA, CPD, COPS2, LMNB1, GAPVD1, CERS2, PGK1, S100A7, ATP1B3, QKI, PRKAG1, PPP4R3A, RPL14, ADK, PUM3, MATR3, CTSD, CUL3, SLC25A10, CBS, PDIA3, ALDH3A2, SART1, ECI2, ME1, SON, PRDX4, TRMT10C, RPS9, AK3, CLASP1, PDIA4, CKMT1A, TJP2, BSG, SCGB1D2, CANX, FARSB, GBE1, DYNC1LI1, CUX1, BLMH, STAG2, AK4, HSPA5, ARPC1B, CHERP, TRIM24, RHOT2, ADRM1, POGLUT3, YARS1, ALDH5A1, EVPL, UCHL5, TCAF1, RPS8, ACOT7, USP39, CFL1, NUP214, TMED9, CRAT, ABHD10, LAMA5, ACSL1, DCXR, GAS1, CENPV, VPS13C, PGLS, IGSF1, PSMB4, HNRNPH3, SERPINB9, DDX39B, ALDH16A1, NCBP1, NOP56, FBL, NCAPH, TPR, SMU1, ATP7A, ERAP2, DHCR24, PSMD13, CLU, PARP1, PIGS, MXRA7, CTPS1, PBDC1, DARS2, ITGA2, CYC1, KHDRBS1, PAK2, TIMM50, TIMM44, ACBD3, NDUFV1, PHGDH, DIS3, AKR1A1, NUP210, ACTN1, EIF6, RBM12, CCT6A, CRK, ILKAP, GOLT1B, FASTKD4, CASP14, DDX21, HDHD5, MAGT1, CCT8, USP47, SMARCC1, PITPNB, SMC3, ADPGK, UGDH, OGDH, CKAP5, FUBP1, GMPS, ABRAXAS2, RTN4, RRP8, JUP, PDE12, SFXN1, GPD2, PNPT1, EEA1, GNAI3, RPL19, PSMD11, PSMC1, PSMD5, HLA-A, H6PD, HUWE1, SLC25A3, ATP6V0D1, PRIM1, MDH2, UGGT1, LONP1, CORO1B, SURF4, CPNE1, CAPZB, SHTN1, CROCC, MTHFD1, PFN1, AHCTF1, BOP1, TOP1, CHCHD3, EIF3F, COASY, PMPCB, CAP1, SAMHD1, ACADVL, BCAS2, TSLIG3B, UTRN, GSDMA, POLD1, NAP1L4, U2AF2, RPL5, NIPSNAP2, POLR2B, PPIG, ETF1, PSME2, SLC12A2, UQCRC1, MRPS22, IGF2R, PAF1, AK2, KPLCE, CYP2S1, ALDH6A1, PPM1G, TOP2A, POLR1C, EXOSC7, PCCA, CLPX, UPF1, CNDP2, RECQL, GNB1, PAFAH1B1, LYZ, THOP1, DDX17, MBOAT7, BPIFB4, RPL10, RPL3, KRT2, MSH3, CUL4B, DIAPH1, FHL1, RUVBL1, BZW2, CPPED1, GRWD1, EPRS1, CALU, OTUB1, HSD17B10, ESYT2, OXSR1, EPPK1, SLC25A1, HDAC1, PCBP2, CLTC, CARS1, ACAD9, UTP6, NAMPT, BMS1, PLEC
Column: ADVS-11-2307928-s001.xlsx-RIP-MS_results-Gene_names

Paper: PMC10987157
